Paper: PMC8675254
Gene lists read by software from the paper's tables and supplementary files (Rummagene). Names were converted to human gene symbols, whatever the organism studied; row order is not kept.

Column: DataSheet1.xlsx-Table_S1-Unnamed_2
Caption: Click here for additional data file
Genes (133): SREBF2, HSD11B1, KCNA5, GLI2, NR1H3, CDC25B, F2, ESR2, FABP1, GPBAR1, ADH1C, CES1, CA2, DRD2, CCR5, PRSS1, SQLE, PTAFR, BRD2, CTRC, PREP, TYR, BRD4, MTNR1B, EGFR, CYP19A1, IMPDH2, CES2, PTGS2, KDR, TRPM8, HMGCR, UGT2B7, SLC6A3, TYMS, MAPK14, SLC6A4, GBA1, CYP51A1, HIF1A, ABHD6, EBP, CACNA1B, CHRM4, ADH4, POLA1, SERPINA6, ESR1, LSS, DNM1, CHRM1, PGR, SHH, BCHE, NR3C2, ACHE, MTNR1A, ADRA1D, ADH1A, RORA, EPHX1, POLB, MAOB, GCGR, GLI1, CDC25A, CTSB, HSD17B2, VDR, CTSD, FADS1, CYP11B2, PTPN1, CTSK, IDO1, ICMT, UBA2, HSD17B3, SLC6A2, GSK3B, PTGS1, KIF11, NPC1L1, CHRM2, PABPC1, CHRNB4, MDM2, FAAH, ADRA2C, CTSL, TRPA1, NR1I2, CA1, TRPV3, CA4, CNR2, NR1H2, TRPV1, CHRM5, NLRP3, TAAR1, EIF2AK1, CHRM3, RORC, HMOX1, SIGMAR1, AR, QPCT, AKR1B10, PARP1, CHRNB2, GABRG2, TSPO, P2RX7, PTPN2, SHBG, CYP11B1, NR1I3, CYP2C19, SLC18A3, KCNH2, SRD5A2, NOS2, SRD5A1, ALDH1A1, PER2, DRD4, APH1B, CYP17A1, MCL1, ADH1B, NR3C1, PPARA

Column: DataSheet1.xlsx-Table_S2-Unnamed_1
Caption: Click here for additional data file
Genes (711): DRD1, CTLA4, HSPB1, RB1, FMR1, HSPA4, CDKN3, EP300, POLG, CD80, CGA, ALDH1A1, TUBB, FOXO3, NPY, ESRRG, TIMP2, BGLAP, JUN, MAP2K1, NOS1, PMS2, CALCA, NQO2, CRY2, GRIN2A, IFNB1, INHA, HTR3A, HSPA1A, EEF1A2, OXTR, MPO, ARSH, NOTCH2, AMHR2, BRAF, NLRP5, PPARG, TAC3, GNB3, STK11, NR1H2, MTOR, MAPK8, TNFRSF11B, RAC3, MRPS22, ELN, PER2, ADIPOQ, JAK2, CHD7, INHBA, AKT3, IL6R, GHR, ARAF, HSP90AA1, RB1CC1, MMP14, PSEN2, BMP2, CASP9, FOXL2, EDNRA, PDYN, TNNC1, FGF10, U2AF1, HFE, CD36, TF, GALK1, MDM2, GAPDH, FIGLA, TGFBR2, SYP, SQSTM1, PARP1, STAT3, IGF2R, CCL5, ACTC1, TUSC3, GSTP1, MMP7, PRKCD, MED12, WNT5A, MAP2K2, GH1, PECAM1, SOD1, PTGS2, EPHA4, IL16, GLI1, ABCB1, CLPP, NOBOX, DARS2, IL17A, HELLS, EIF2B2, IGFBP2, PTH, SEMA3A, ZEB2, SMC1B, KRT7, KITLG, EDN1, TP63, FIG4, MAPK1, KISS1, GSK3B, GAD1, FN1, CASP8, ETS1, VAPB, RAD21, FTO, CYP11A1, LHCGR, PICK1, ATM, ADAMTS19, CDKN1B, ATP7A, LIMK1, ATP7B, PRL, CHIT1, DDR2, PLCG1, AFF2, MAOB, UNC13A, PSMC3IP, TERT, FGFR4, APOE, STS, HNF1B, CDKN1A, SYCE1, BMPR1A, TTR, GZMB, AARS2, ICOSLG, CDK4, CEP290, SLPI, HERC2, HGF, FOXP3, CYP2C9, CASP3, PTPN11, HJV, NQO1, INSR, REST, TGFB3, UCHL1, TPM2, EHMT1, NAT2, ACTB, NTRK1, AIRE, DMD, ICAM1, THBS1, HTR2C, SELE, SP1, HLA-B, PDGFRA, GPT, APOD, MMP3, SUZ12, STRA8, CFAP47, NOS3, DIAPH2, CXCR4, HBA1, LEP, FGF2, SOHLH1, LCN2, PDGFB, PARK7, IGF1R, TPM3, BECN1, VEGFA, SHBG, BMP6, TPO, CD274, PABIR3, AKT1, INPPL1, GPC6, CYP17A1, XPNPEP2, OPRM1, IFNA1, DICER1, DCTN1, NOTCH1, DBH, TIMELESS, SLC25A4, CDKN2C, PCNA, TFRC, PRKD1, CD34, HTR1B, OPRD1, GRM7, XBP1, CSF3, ADCYAP1, CCR5, GUSB, KRT14, IGFBP1, TSPO, STAT1, THBD, HDAC9, NF1, IL3, OXT, LGALS3, DPH1, EGFR, NOS2, CYP2B6, LTA, OPCML, AURKA, CYP1A2, F2, HCRT, GATA3, EIF2B5, HRAS, USP9X, ADH1C, SOS1, IL2RA, CCL2, LDLR, LIPC, CYP1B1, ENG, FGF1, LIFR, EIF2B4, EPCAM, BAK1, BMP15, GATA4, PIK3CA, CYP2C19, PLA2G6, CRIPTO, NTF3, DVL3, KLLN, CLU, ENO1, SNCG, IL10, HNRNPA1, FSHR, CTSD, GSN, PIK3CG, FLNB, WNT4, NGFR, NRAS, CSF1R, SULT1A1, CDH2, SOX4, ABL1, ARSA, BDNF, CYP2D6, IGFBP3, CALB2, KDR, HDAC1, BMPR2, NRG1, FLT4, HSD17B4, TPM1, INS, KDM5B, APP, MYC, VWF, ANXA5, PREPL, KRT5, SMARCA4, HTR1A, RBX1, CXCL8, EZR, IGF1, RLIM, FST, FGFR1, PON2, IFNA2, ABCG2, GDF9, SRY, ABCA3, KDM6A, PTH1R, SYCP1, DDX3X, SIRT1, NBN, CNTNAP2, CDH1, PPP1R1B, IL7, NCOR1, HMOX1, PPP2CA, GSTM1, XRCC2, HMGCR, PGR, FOXP2, GRIN2B, SPP1, LBR, KRAS, TH, NEFH, FAS, MIF, FADS1, NRXN1, CDH23, CP, FGFR3, CD40LG, PAEP, MSH4, CPEB1, PGRMC1, RAD21L1, TNFSF10, CHEK2, MAD1L1, GBA1, STAR, RAD51C, ESR1, GAL, CETP, EPPIN, ALDH2, FGFR2, SLC6A2, REN, BRCA1, SERPINE1, IFNG, ESR2, GJA1, FOS, TNFSF11, CDH13, VDR, COL11A1, PRKACA, HDAC4, IL1R1, TUBB1, GRIP1, IL1B, CAT, YWHAE, CD44, CXCL12, NSD1, EZH2, CSF2, CDKN2B, CEP85L, DAZL, SRSF2, CDK1, MRE11, BMP7, CDKN2A, DES, IL1A, LGR6, NUP107, S100B, MMP2, CYP1A1, MAOA, SMAD7, SMAD2, IL4, MCM8, TG, MCM9, ARID1A, NRP1, TRH, FH, DNMT3B, PRMT7, APOB, PANK2, APOA1, FASLG, BRCA2, HAMP, BCL2, SLC40A1, RUNX2, H2AC18, BLM, MET, CCND2, POLG2, FGF7, AR, ZP3, RPS6KA3, DMRT1, GPR3, POMC, FOXC1, BNC1, SERPINA7, JAZF1, NOTCH3, SRC, FGF17, TAC1, ERBB3, SLC2A1, ZBTB20, IDH1, PHB1, TPH1, IL1RN, ACE, FOXE1, PTHLH, CHAT, CCL4, ROR2, IL6, BARD1, KISS1R, DRD5, CASR, DGUOK, INHBB, JAG1, PMM2, CTCF, IREB2, CLOCK, RAP1A, PTCH1, ENO2, TIMP1, TYMP, ATXN2, CYP19A1, TP53, PTEN, SOD2, RAD51, SYCP3, CHUK, FSHB, PRKN, SOX9, HSPD1, HTR2A, GPX1, SNCA, DKC1, CCK, SST, PRLR, CTNNB1, MT-CO1, PALB2, EPRS1, RRAS, NKX2-1, LARS2, RAF1, GRIA1, SLC67A1, L1CAM, NR3C1, GHRL, EIF4E, FOXE3, MAPT, SOHLH2, CHRM2, TSC1, ITGB1, UHRF1, LPA, EIF4ENIF1, ERBB4, CRHR2, BUB1B, DNMT1, XRCC3, P2RX7, EGF, LHX8, RHOBTB2, PDCD1, VIM, NR0B1, TFR2, ABCB7, GAD2, SLC6A3, NR5A1, HDAC6, AFP, TWNK, ZP2, TGFA, NOTCH4, WASF2, CRP, IGF2, RFC2, ESS2, PIK3R1, AMH, TFAP2A, KIT, SERPINA1, LPL, MTHFR, GNRHR, PTPRC, GDF15, REC8, GNAS, DRD3, SETX, PMS1, COMT, GPNMB, CASP2, STAG3, BCL2L1, MMP1, TNF, DRD2, TGFB1, CCR6, ITIH4, FOXO1, CNR1, GHRH, MAPK14, DACH2, GMNN, CDCA7, GALT, HP, SELP, GNAI2, MYCN, LMNA, ERCC2, IL18, CRHBP, PIK3R2, PLCB1, GPC3, RRM2B, SMAD4, GLI3, COL1A1, CD4, RAD50, TWIST1, CYCS, MAPK10, TGFB2, PDGFRB, GRM1, PLG, FGF8, NGF, HLA-DRB1, CSF1, HFM1, LIF, MSH2, SREBF2, SOCS3, PON3, SEPTIN9, IRS1, MSH6, CYP3A4, SGO2, SOX3, CD40, WWOX, NR3C2, POU1F1, CUL1, MSH5, TIMP3, APC, BAX, PROM1, PRKCA, WT1, CRH, ALPP, CDC42, CXCL10, PRKAR1A, POU5F1, STRADA, DDX4, GRN, POF1B, HIF1A, CREB1, IBSP, NANOS3, CYP21A2, CALR, BMP4, RAD51D, CCND1, TGIF1, SHOX, MLH1, HBB, NTRK2, PTPRG, MAPK3, HBA2, GNRH1, SLC6A4, USP8, ERCC6, CCBE1, HLA-A, MAF, CREBBP, SPO11, CRHR1, TLR2, IL2, COL2A1, TGM2, ERBB2, TSC2, SMAD3, OPTN, ALB, CHRNA7, CTSB, FASN, LOX, MMP9, PLAUR, DNMT3A, PON1, TLR4, BCS1L, FTL, SERPINA3, FBN1, SOX2

Column: DataSheet1.xlsx-Table_S3-Unnamed_2
Caption: Click here for additional data file
Genes (42): HMOX1, PARP1, NR3C2, FADS1, CHRM2, HMGCR, VDR, PGR, GBA1, DRD2, SHBG, NOS2, ALDH1A1, HIF1A, SREBF2, CTSD, MAOB, PER2, P2RX7, CYP19A1, GSK3B, CYP2C19, TSPO, ESR2, NR1H2, ESR1, F2, SLC6A2, SLC6A3, NR3C1, PTGS2, CYP17A1, ADH1C, EGFR, CCR5, AR, MAPK14, SLC6A4, GLI1, KDR, MDM2, CTSB
